Paper: PMC9571776
Gene lists read by software from the paper's tables and supplementary files (Rummagene). Names were converted to human gene symbols, whatever the organism studied; row order is not kept.

Column: nutrients-14-04028.nxml--Gene_Symbol
Caption: Specific primer pairs (**Table 2**)  List of primers used for RT-qPCRACDCFOXP3GCLcGCLmGPx1GRGSH-SHMOX1IFNGIL-1βIL-10NRF2NFkB1SOD1SOD2TGFβ1TNFαB2MPPIARPLP1RPL32SDHA
Genes (13): ADIPOQ B2M FOXP3 GSS HMOX1 IFNG IL10 PPIA RPL32 RPLP1 SDHA SOD1 SOD2
